Source: Rummagene, which extracts columns of genes from supplementary tables. Genes are given as human symbols even where the study used another organism, and not in the table's order.

Genes (34): BLNK, C1R, C1S, CD2AP, CD33, CD40, CD5, CDH15, CR1, CTF1, DKKL1, EVI5, GRN, IL34, IL7R, MME, NCS1, PARP1, PILRA, PILRB, PRSS8, PVALB, PVR, SIGLEC9, SIRPA, SLAMF1, SPRED2, TNFRSF1A, TNFSF13, TST, TYMP, VEGFB, WARS1, ZBTB16
Column: awaf018.nxml-Table_2-Assay_IDa

Genes (19): AHSG, ASF1A, C1R, C1S, CLN5, CR1, CTSH, DKKL1, FCRL3, FLRT3, GRN, LMAN2, PILRA, PLOD2, SIGLEC9, SIRPA, STAT3, TMEM106B, WARS1
Column: awaf018.nxml-Table_3-Assay_IDa

Paper: PMC12233555
